Gene lists read by software from the paper's tables and supplementary files (Rummagene). Names were converted to human gene symbols, whatever the organism studied; row order is not kept.

Genes (19): ACADVL ACLY ACOT13 ATP5F1A ATP5PO CAT CPT2 ECHDC1 FABP5 FABP7 GPAM HK1 ME1 NDUFAB1 PDHB PKM SCD SLC27A1 TECR
Column: JCMM-24-8662.nxml--Protein_symbol
Caption: significantly changed during the early feeding or late feeding period are given in Table **2**  Changes of metabolic proteins during early and late feeding periodHK1PKMPDHBPGMACLYME1ECHDC1TECRSCDGPAMNDUFAB1ACOT13CPT2ACADVLSLC27A1FABP5FABP7ATP5OATP5A1CAT

Genes (596): ABHD10 ABI3BP ACAA1 ACAA2 ACACA ACACB ACADM ACADS ACADVL ACAT1 ACAT2 ACLY ACO2 ACOT1 ACOT13 ACSF2 ACSL1 ACSL4 ACSS2 ACTB ACTN1 ACTN4 ACTR1A ACY1 ADAM9 ADD3 ADH1B ADH5 ADIPOQ ADIRF AEBP1 AGRN AGT AHNAK AHSA1 AHSG AIFM1 AK1 AK2 AKR1B1 AKR1C1 AKR1C2 AKR1C3 ALB ALDH1B1 ALDH1L1 ALDH2 ALDH4A1 ALDH7A1 ALDH9A1 ALDOA ALDOC ANGPTL2 ANGPTL4 ANPEP ANXA1 ANXA2 ANXA5 ANXA6 AOC3 AP2A1 AP2B1 APEX1 APMAP APOC1 APOE APP ARF4 ARPC2 ASAH1 ASPH ASS1 ATL3 ATP2A2 ATP5F1A ATP5F1B ATP5F1C ATP5MG ATP5PD ATP5PO ATP6AP1 ATP6AP2 AZGP1 BGN BLVRB BMP1 BSG C1QBP C1R C1S C3 C4B CALR CALU CAND1 CANX CAP1 CAPZA1 CAPZA2 CAT CCDC80 CCN1 CCN2 CCT2 CCT3 CCT4 CCT5 CCT6A CCT7 CCT8 CD14 CD248 CD36 CD44 CD59 CDH13 CDH2 CES1 CFB CFD CFH CFL1 CHI3L1 CHI3L2 CHID1 CHRDL1 CILP CKAP4 CKB CLEC11A CLEC3B CLIC1 CLIC4 CLSTN1 CLTC CLU CNN3 COL12A1 COL15A1 COL16A1 COL18A1 COL1A1 COL1A2 COL3A1 COL4A1 COL4A2 COL5A1 COL5A2 COL5A3 COL6A1 COL6A2 COL6A3 COMP COMT COPA COPB1 COX5A CPE CPQ CPT2 CRAT CREG1 CRYAB CS CSF1 CSPG4 CSRP1 CST3 CSTB CTSA CTSB CTSD CTSL CTSZ CYB5A CYB5R3 CYCS DAG1 DBI DCN DDOST DECR1 DHRS11 DHRS4 DLAT DLD DLST DMKN DNASE2 DPP7 DPYSL2 DSTN DYNC1H1 DYNLRB1 ECH1 ECHDC1 ECHS1 ECM1 ECM2 EDIL3 EEF1A1 EEF1D EEF1G EEF2 EFEMP1 EFEMP2 EHD1 EHD2 EIF4A1 EIF5A EMILIN1 ENO1 ENPP2 EPHX1 EPRS1 ERAP1 ERP29 ERP44 ESYT1 ETF1 ETFA ETFB ETFDH FABP4 FABP5 FABP7 FAHD1 FASN FBLN1 FBLN2 FBLN5 FBN1 FBN2 FCN1 FDPS FH FKBP10 FKBP9 FLNA FLNC FN1 FSCN1 FSTL1 G6PD GALNT2 GANAB GAPDH GATD3 GBE1 GCDH GDI2 GLRX GLUD1 GM2A GNB1 GNPTG GPAM GPC1 GPD1 GPD2 GPI GREM1 GRHPR GRN GRPEL1 GSN GSTP1 H2BC18 HACL2 HADH HADHA HADHB HARS1 HEXA HIBCH HINT2 HK1 HK2 HNRNPC HNRNPK HNRNPU HSD17B10 HSD17B12 HSD17B4 HSDL2 HSP90AA1 HSP90AB1 HSP90B1 HSPA5 HSPA8 HSPA9 HSPB1 HSPD1 HSPE1 HSPG2 HTRA1 HYOU1 IDH1 IDH3G IGF2 IGFBP3 IGFBP4 IGFBP5 IGFBP6 IGFBP7 IMMT INHBA INS ISLR ITGB1 ITGBL1 ITIH5 KRT18 KRT7 LAIR1 LAMA4 LAMB1 LAMB2 LAMC1 LAMP1 LAP3 LDHA LDHB LETM1 LGALS1 LGALS3 LGALS3BP LGMN LIPA LIPE LMAN2 LMNA LONP1 LOX LOXL2 LPL LRP1 LRPPRC LSS LTBP1 LTBP2 LUM MCAM MCCC1 MCCC2 MDH1 MDH2 ME1 MFAP4 MFGE8 MGP MGST1 MLEC MLYCD MME MMP1 MMP2 MMP8 MSN MT1G MTCH2 MTHFD1 MVD MVP MYDGF MYH9 MYL6 MYO1C NAPA NDUFA10 NDUFA6 NDUFAB1 NDUFS3 NID1 NID2 NME1 NNT NPC2 NPEPPS NPM1 NRCAM NRP1 NSDHL NT5E NUCB1 NUCB2 OAF OLFML3 P3H1 P4HA1 P4HB PA2G4 PAICS PAM PARK7 PC PCK2 PCOLCE PCOLCE2 PCSK9 PCYOX1 PDHA1 PDHB PDIA3 PDIA4 PDIA6 PEBP1 PFKL PFN1 PGAM1 PGD PGK1 PGM1 PHB1 PICALM PIR PKM PLEC PLIN1 PLIN3 PLIN4 PLOD1 PLOD3 PLTP PODN POR POSTN PPIA PPIB PPIC PPIF PPP2R1A PPT1 PRDX1 PRDX2 PRDX3 PRDX5 PRDX6 PRELP PRKCSH PRNP PRSS1 PRSS23 PRXL2A PSAP PSMA5 PSMB3 PSMC5 PSMD1 PSMD10 PTGDS PTGR1 PTN PTX3 PXDN PYGL QDPR QSOX1 RAB1A RAB1B RAB5C RAB7A RAP1B RBP4 RCN1 RETSAT RHOA RNASE4 RNASET2 RPL10A RPL11 RPL12 RPL14 RPL17 RPL23 RPL30 RPL9 RPLP0 RPLP2 RPN1 RPN2 RPS11 RPS12 RPS13 RPS2 RPS27A RPS3 RPS3A RPS5 RPS8 RPSA RRBP1 RTN4 S100A10 S100A11 S100A4 S100A6 SCD SCP2 SCPEP1 SCUBE3 SDF4 SDHA SELENBP1 SEMA3G SEMA7A SERPINB6 SERPINE1 SERPINE2 SERPINF1 SERPING1 SERPINH1 SHMT1 SHMT2 SIAE SIL1 SLC25A1 SLC25A11 SLC25A3 SLC25A5 SLC27A1 SLIT3 SOD1 SOD2 SOD3 SORT1 SPARC SPOCK1 SPON2 SPRR2G SPTBN1 SRPX SRPX2 SSBP1 SSC5D STC2 STIP1 STOM STX7 SUCLA2 SUCLG1 SUCLG2 SVEP1 TAGLN TALDO1 TBCA TCN2 TCP1 TECR TGFBI THBS1 THBS2 THY1 TIMM13 TIMP1 TIMP2 TIMP4 TKT TLN1 TMED10 TMEM67 TMT1A TNC TNFRSF11B TNXB TPI1 TPM4 TPP1 TSKU TUBA1B TUBA1C TUBB TUBB2A TUBB4B TUBB6 TUFM TXN TXNDC5 UBA1 UGP2 UQCRC1 VASN VAT1 VCAN VCL VCP VDAC1 VDAC2 VDAC3 VIM VLDLR WDR1 XRCC5 XYLT1 YWHAE YWHAZ
Column: JCMM-24-8662-s002.xlsx-Table_S1_Whole_protein_list-Unnamed_2
Caption: selected due to the lower missing value rate as well as secretome validation (Table **S1**)  Tables S1‐S3  Click here for additional data file

Genes (128): ACACA ACADVL ACLY ACOT13 ACTN1 ACY1 AHSA1 AKR1B1 ALDH2 ALDH4A1 ANPEP ANXA1 ANXA2 ANXA6 AP2A1 APEX1 ASPH ATP5F1A ATP5PO BLVRB CAT CCT8 CES1 CLIC1 CLIC4 COL6A1 COPA COPB1 CPT2 CRYAB CTSD ECH1 ECHDC1 EIF4A1 EIF5A EPHX1 EPRS1 ERP29 ETF1 FABP4 FABP5 FABP7 FKBP9 FLNC FSCN1 GAPDH GLRX GPAM GRPEL1 H2BC18 HACL2 HARS1 HK1 HNRNPU HSP90AB1 HSP90B1 HSPA8 HSPA9 HSPB1 ITGB1 KRT18 KRT7 LAP3 LGALS3 LRPPRC ME1 MLEC MLYCD MME MSN MTCH2 MVP NDUFA10 NDUFA6 NDUFAB1 NDUFS3 NNT NPEPPS PA2G4 PAICS PARK7 PC PDHB PFN1 PGM1 PKM POR PPP2R1A PRDX5 PSAP PSMD10 PYGL RAB1A RAB1B RHOA RPL10A RPL11 RPL14 RPL9 RPLP0 RPS11 RPS2 RPS3A RPS8 S100A11 S100A4 S100A6 SCD SELENBP1 SERPINH1 SHMT2 SLC25A3 SLC27A1 SOD2 SPTBN1 STIP1 STOM TAGLN TECR TPI1 TUBA1C TUBB2A TXN UQCRC1 VAT1 VCL WDR1 XRCC5
Column: JCMM-24-8662-s002.xlsx-Table_S2_Significant_cellular-Unnamed_2
Caption: selected due to the lower missing value rate as well as secretome validation (Table **S1**)  Tables S1‐S3  Click here for additional data file

Genes (133): ACACB ADAM9 AEBP1 AGRN AHSG APOE ATP6AP2 BGN BMP1 C1R C1S C3 C4B CALR CALU CCDC80 CCN1 CD14 CD44 CDH13 CDH2 CFB CFD CFH CHI3L2 CHID1 CLU COL15A1 COL1A1 COL1A2 COL3A1 COL6A1 COL6A2 CPQ CREG1 CSF1 CSRP1 CST3 CTSA CTSB CTSD CTSL DAG1 DCN DNASE2 DPP7 EDIL3 EFEMP1 EFEMP2 EMILIN1 ENPP2 EPHX1 ERP29 ERP44 FBLN5 FBN1 FKBP10 GALNT2 GANAB GNPTG GPC1 GRN HEXA HLA-A HSP90B1 HSPA5 HSPG2 HTRA1 IGFBP3 IGFBP4 IGFBP5 INS ISLR LAIR1 LAMB2 LGALS1 LGALS3BP LMAN2 LOXL2 LTBP2 LUM MCAM MFAP4 MGP MMP2 MMP8 NID2 NPC2 NUCB1 OAF OLFML3 P4HB PAM PCOLCE PCOLCE2 PCSK9 PDIA4 PDIA6 POSTN PPT1 PRELP PRSS23 PSAP PTGDS PTN PTX3 PXDN QSOX1 RBP4 RCN1 SCPEP1 SEMA7A SERPINF1 SERPINH1 SIAE SLIT3 SOD3 SORT1 SPARC SPON2 SSC5D TCN2 THBS1 TIMP1 TIMP2 TIMP4 TMEM67 TNC TNXB TPP1 TXNDC5 VASN VCAN
Column: JCMM-24-8662-s002.xlsx-Table_S3_Significant_secreted-Unnamed_2
Caption: selected due to the lower missing value rate as well as secretome validation (Table **S1**)  Tables S1‐S3  Click here for additional data file

Paper: PMC7412416
